Paper: PMC9508236
Source: Rummagene, which extracts columns of genes from supplementary tables. Genes are given as human symbols even where the study used another organism, and not in the table's order.

Column: 41423_2022_Article_911.nxml--Antigen
Caption: DilutionMouseCD8αPD-L1HumanSPHK1MTA3c-MycGZMBCD8CD45CD3
Genes (7): SPHK1, PTPRC, CD8A, GZMB, MTA3, MYC, CD274
